Paper: PMC6445803
Source: Rummagene, which extracts columns of genes from supplementary tables. Genes are given as human symbols even where the study used another organism, and not in the table's order.

Column: main.nxml--Target_mRNA
Caption: expression and contributory roles of select microRNAs to critical features of PAH (summarised in **Table 4**)  Results of in vivo animal studies evaluating the effect of modulating select microRNA on pulmonary arterial hypertension (PAH)CDKN1ABMPR2BMPR2, DDAH1, RHOB, PDCD4PPARGPDGFRAHTR1BSMURF1???SHP2AXIN2PARP1FGF2, FGFR1
Genes (9): AXIN2 BMPR2 CDKN1A HTR1B PARP1 PDGFRA PPARG PTPN11 SMURF1
